Gene lists read by software from the paper's tables and supplementary files (Rummagene). Names were converted to human gene symbols, whatever the organism studied; row order is not kept.

Genes (5): ARC, PLOD1, SON, SRI, SYNM
Column: v1.xml-Table_2-Unnamed_0

Paper: PMC2782789
